Paper: PMC9609401
Gene lists read by software from the paper's tables and supplementary files (Rummagene). Names were converted to human gene symbols, whatever the organism studied; row order is not kept.

Column: metabolites-12-00961.nxml--Enzymes
Caption: through post-translational modifications, allosteric inhibition, and the abundance of key cofactors (Figure 3 and **Table 1**)  One carbon metabolic enzymes are regulated by post-translational modifications and cofactor availabilityBHMTDHFRMATMSMTHFDMTHFRSHMTPDXKPNPOTS
Genes (7): MTHFD1 BHMT MTR MTHFR PDXK PNPO DHFR
